Paper: PMC3735485
Gene lists read by software from the paper's tables and supplementary files (Rummagene). Names were converted to human gene symbols, whatever the organism studied; row order is not kept.

Column: 1743-8977-10-34.nxml--Unnamed_0
Caption: lung tissue using the Qiagen RNeasy Mini Kit (Qiagen, Valencia, CA) as previously described [6**5**]  Taqman gene expression assay catalog numbersCATHMOX1PRDX6SOD1SOD2HPRT
Genes (5): CAT, HMOX1, PRDX6, SOD1, SOD2

Column: 1743-8977-10-34.nxml--Symbol
Caption: lung tissue using the Qiagen RNeasy Mini Kit (Qiagen, Valencia, CA) as previously described [6**5**]  Taqman gene expression assay catalog numbersCATHMOX1PRDX6SOD1SOD2HPRT
Genes (6): CAT, HMOX1, HPRT1, PRDX6, SOD1, SOD2
